Paper: PMC3462892
Gene lists read by software from the paper's tables and supplementary files (Rummagene). Names were converted to human gene symbols, whatever the organism studied; row order is not kept.

Column: v1.xml-Table_2-Unnamed_0
Genes (15): EGF, IL10, CSF2, IL6, EGFR, TPO, CCL2, CXCL8, CD40LG, VEGFA, CCL4, CXCL5, HGF, IL1RN, CSF3
